Paper: PMC5118889
Source: Rummagene, which extracts columns of genes from supplementary tables. Genes are given as human symbols even where the study used another organism, and not in the table's order.

Column: 12864_2016_3299_MOESM3_ESM.xlsx-Table_S2A-Unnamed_4
Genes (32): CDC23, DMC1, HFM1, MLH1, MLH3, MND1, MRE11, MSH2, MSH3, MSH4, MSH5, MSH6, MUS81, PMS1, PSMC3IP, RAD1, RAD21, RAD50, RAD51, RAD52, RCE1, REC8, RPA1, SERPINA7, SMC1A, SMC2, SMC3, SMC4, SMC5, SMC6, SPO11, ZMPSTE24
